Paper: PMC10589077
Gene lists read by software from the paper's tables and supplementary files (Rummagene). Names were converted to human gene symbols, whatever the organism studied; row order is not kept.

Column: ECE3-13-e10646.nxml--Shared_differentially_expressed_genes
Caption: S. multiplicata and between high‐water control and low‐water treatments in P. cultripes (see Table **4**)  Differentially expressed genes shared between Spea multiplicata (S.m. below) resource polyphenism and Pelobates cultripes (P.c. below) developmental acceleration (logFC = log2(fold‐change), HW = high water, LW = low water, C = carnivore, O = omnivore)Human gene IDSPSB3HPXPTP4A2ADM2TMEM67CYTL1FGL1RCN1MARS1ESCO2ARHGEF3PKLRFARSACARS1FCHSD1PMM1GP2GARTDHCR24TM7SF2CYP51A1TYRSCDNARS1MSMO1ACSS2TP53RKPHGDHC9ORF64PSAT1CYP4F22IPO4MAD2L1BPACAT2STOML2FEN1CRYGDADKTMEM97CALUHSD3B7AOC1PISDMARCHF8HMGCRATL2
Genes (45): ACAT2, ACSS2, ADK, ADM2, AOC1, ARHGEF3, ATL2, CALU, CARS1, CRYGD, CYP4F22, CYP51A1, CYTL1, DHCR24, ESCO2, FARSA, FCHSD1, FEN1, FGL1, GART, GP2, HMGCR, HPX, HSD3B7, IPO4, MAD2L1BP, MARCHF8, MARS1, MSMO1, NARS1, PHGDH, PISD, PKLR, PMM1, PSAT1, PTP4A2, RCN1, SCD, SPSB3, STOML2, TM7SF2, TMEM67, TMEM97, TP53RK, TYR
